Paper: PMC10867093
Gene lists read by software from the paper's tables and supplementary files (Rummagene). Names were converted to human gene symbols, whatever the organism studied; row order is not kept.

Column: 41467_2024_45555_MOESM1_ESM.pdf-16--0_28_BeforeData26_44_97_43
Genes (9): B2M, FOS, FOSB, HSP90AA1, JUN, LPP, MYLIP, PITPNC1, ZFP36

Column: 41467_2024_45555_MOESM1_ESM.pdf-16--0_2291_34
Genes (16): ARHGEF1, CCNL1, EGR1, EPSTI1, FKBP5, FOSB, HERC6, INPP4A, INPP4B, PABPC1, PECAM1, RSRP1, STAT1, TCF7, TRA2B, ZFP36

Column: 41467_2024_45555_MOESM1_ESM.pdf-16-0_A
Genes (12): B2M, CCNL1, CD69, CD83, EGR1, FOS, FOSB, JUN, LPP, MYLIP, OGT, ZFP36

Column: 41467_2024_45555_MOESM1_ESM.pdf-21-Unnamed_0
Genes (5): EVL, FOXP1, MYH9, OGT, RFTN1

Column: 41467_2024_45555_MOESM1_ESM.pdf-21-Unnamed_1
Genes (6): PRKCA, RAPGEF5, SLCO3A1, SOX5, SYNE2, TMEM117

Column: 41467_2024_45555_MOESM1_ESM.pdf-31-Marker
Genes (12): CCR6, CCR7, CD101, CD28, CD4, CD69, CD8A, FAS, HAVCR2, KLRC1, NCAM1, SELL

Column: 41467_2024_45555_MOESM1_ESM.pdf-32-Unnamed_0
Genes (9): CCR4, CD28, CD4, CD8A, CTLA4, CXCR5, ENTPD1, FAS, FOXP3

Column: 41467_2024_45555_MOESM6_ESM.xlsx-CD4_T_cells-Time_Point; 41467_2024_45555_MOESM6_ESM.xlsx-CD8_T_cells-Time_Point; 41467_2024_45555_MOESM6_ESM.xlsx-NK-Time_Point
Genes (5): ADCY1, ADCY2, ADCY3, ADCY4, CHMP2A

Column: 41467_2024_45555_MOESM18_ESM.xlsx-Figure_5a-Unnamed_1
Genes (2278): AAAS, AAMDC, AASDHPPT, ABCA2, ABCC10, ABCD1, ABCD3, ABCD4, ABCE1, ABHD11, ABHD15, ABHD3, ABHD5, ABLIM3, ABRAXAS1, ACAA1, ACAD8, ACAP1, ACAP3, ACCS, ACER3, ACSM3, ACSS1, ACTL6A, ACTN3, ACTR10, ACTR5, ACVR1, ADAM17, ADAMTS10, ADAMTS13, ADAMTS7, ADAP2, ADAR, ADARB1, ADAT1, ADAT2, ADCY7, ADGRG5, ADIPOR1, ADM, ADPRM, AEBP1, AGER, AGK, AGPAT1, AGRN, AGTRAP, AHCTF1, AHSA1, AHSP, AIF1, AJM1, AKAP17A, ALAS2, ALDH2, ALDH5A1, ALDH6A1, ALDOA, ALDOC, ALG6, ALKBH8, ALOX12, ALPK1, ALS2, AMDHD2, AMFR, AMPD3, AMT, AMY2B, AMZ2, ANAPC11, ANAPC2, ANAPC4, ANAPC5, ANGEL2, ANGPTL6, ANKRD12, ANKRD13B, ANKRD22, ANKRD23, ANKRD24, ANKRD27, ANKRD44, ANKRD52, ANKRD6, ANKRD9, ANKZF1, ANO6, ANO8, ANTKMT, ANXA2, ANXA5, AP1B1, AP1S2, AP2M1, AP2S1, AP5Z1, APBB1, APBB3, APOBEC3A, APOBEC3B, APOBEC3C, APOBEC3H, APOD, APOL5, APOL6, APP, APPL2, AQP3, ARAP3, ARF3, ARF5, ARFGAP1, ARG2, ARGLU1, ARHGAP12, ARHGAP18, ARHGAP21, ARHGAP27, ARHGAP4, ARHGAP9, ARHGEF1, ARHGEF12, ARHGEF19, ARHGEF39, ARHGEF6, ARHGEF7, ARL4A, ARL6, ARL6IP5, ARMC5, ARMCX5, ARNT, ARPC1B, ARPC4, ARRDC3, ARSG, ARVCF, ASCL2, ASNS, ASPSCR1, ASXL1, ATAT1, ATF4, ATG10, ATG14, ATG9A, ATL2, ATM, ATMIN, ATN1, ATOX1, ATP10A, ATP13A1, ATP13A2, ATP1B3, ATP2C1, ATP5F1D, ATP5F1E, ATP5MC1, ATP5MC2, ATP5ME, ATP5MF, ATP5MG, ATP5MJ, ATP5MK, ATP6AP1, ATP6AP2, ATP6V0A1, ATP6V0B, ATP6V0C, ATP6V0D1, ATP6V0E1, ATP6V1D, ATP6V1F, ATP8B2, AXIN2, AZI2, B2M, B3GALNT2, B3GNT8, B4GALT4, B4GALT5, BABAM1, BABAM2, BAHD1, BAIAP2, BAIAP3, BATF3, BAZ1A, BBS4, BCAP31, BCL11A, BCL11B, BCL2A1, BCL2L1, BCL3, BCL7C, BCL9L, BCS1L, BHLHE40, BICDL1, BICDL2, BICRA, BIRC3, BLK, BLM, BLOC1S1, BLVRA, BLVRB, BMP6, BMPR2, BNIP3L, BOLA3, BORCS5, BPGM, BPI, BPNT2, BRAT1, BRCA1, BRD10, BRD2, BRD8, BRF1, BRI3, BRK1, BRMS1L, BRPF3, BRSK1, BSG, BTAF1, BTBD19, BTD, BTG2, BTN2A1, BTN2A2, BTN3A1, BTN3A3, BUD31, C1QA, C1QB, C1QC, C2CD2, C3AR1, C5AR1, CA1, CA2, CA6, CACFD1, CACNA1F, CACNB3, CACTIN, CAD, CALHM2, CALM2, CALU, CAMP, CAMSAP1, CAMTA1, CAPG, CAPN12, CAPNS1, CAPS, CAPZA2, CAPZB, CARD11, CARHSP1, CARMIL2, CARMIL3, CARNS1, CARS2, CASD1, CASP10, CASP8, CAVIN2, CAVIN3, CBFA2T3, CBLB, CBLL1, CBX4, CBY1, CCAR1, CCDC125, CCDC127, CCDC14, CCDC154, CCDC82, CCDC85B, CCDC88A, CCDC9B, CCER2, CCL23, CCL4L1, CCL5, CCND1, CCND2, CCND3, CCNG2, CCNH, CCNI, CCNL1, CCNL2, CCNT2, CD14, CD19, CD226, CD247, CD274, CD300A, CD300C, CD36, CD38, CD46, CD52, CD55, CD59, CD6, CD63, CD68, CD69, CD72, CD82, CD84, CD9, CD99, CDAN1, CDC14A, CDC16, CDC25B, CDC42EP3, CDC7, CDCA7L, CDK10, CDK5RAP1, CDKN1C, CDKN2C, CDKN2D, CDR2, CDS2, CDT1, CDYL2, CEACAM6, CEBPA, CEBPB, CEBPD, CELF2, CELF6, CEMP1, CENPT, CENPV, CEP135, CEP164, CEP20, CEP250, CEP76, CEP78, CEP83, CEP97, CERS2, CETN2, CFAP119, CFAP92, CFD, CFI, CFL1, CFP, CGN, CHAD, CHAMP1, CHCHD1, CHD3, CHERP, CHFR, CHI3L1, CHI3L2, CHM, CHMP2A, CHMP4B, CHMP7, CHORDC1, CHPF, CHRNA9, CHTF18, CIAO3, CIITA, CIRSR, CISD1, CISD3, CITED4, CKLF, CKS1B, CLASRP, CLBA1, CLCN2, CLCN4, CLCN6, CLDN15, CLDN5, CLEC17A, CLEC1B, CLEC2D, CLEC4A, CLEC4G, CLEC7A, CLIP1, CLK1, CLK2, CLK4, CLTA, CLTB, CLU, CMAS, CMTM5, CMTR1, CNEP1R1, CNIH4, CNOT3, CNR2, CNST, CNTRL, COG1, COL5A3, COL6A2, COPS3, COPS9, COQ8A, CORO6, COTL1, COX16, COX17, COX6B1, COX7A1, COX7A2L, COX7B, COX8A, CPAP, CPEB4, CPM, CPNE2, CPSF1, CPVL, CR2, CRAMP1, CREBZF, CREG1, CRIP1, CRIP2, CRISP3, CRLF3, CROCC, CRYL1, CSE1L, CSF1R, CSPP1, CSRNP1, CSRNP2, CST3, CSTA, CSTB, CTNNA1, CTNNB1, CTRL, CTSA, CTSB, CTSD, CTSG, CTSH, CTSK, CTSL, CTSZ, CUL7, CUX1, CWF19L2, CXCL16, CXCL8, CXXC1, CYB5R1, CYFIP1, CYP27A1, CYP2D6, DACT1, DAGLB, DBF4B, DBI, DBN1, DCAF12, DCAF15, DCAF6, DCAF8, DCDC2B, DCLRE1A, DCLRE1B, DCTPP1, DCUN1D1, DCUN1D2, DDIT3, DDX1, DDX17, DDX20, DDX21, DDX39B, DDX3X, DDX5, DDX51, DECR1, DEF8, DEFA1B, DENND2D, DENND3, DENND4B, DEPDC5, DES, DESI1, DGKA, DGKQ, DHX15, DHX16, DHX30, DHX58, DICER1, DIP2A, DIPK1B, DIS3, DLG4, DLK1, DLL1, DMPK, DMTF1, DMTN, DNAI2, DNAJA3, DNAJA4, DNAJB9, DNAJC2, DNAJC24, DNASE1L1, DNASE2, DNLZ, DOK2, DPCD, DPEP2, DPH3, DPM3, DPP4, DRC4, DSTN, DTD1, DTWD1, DTX3, DUSP1, DUSP2, DUSP23, DUSP6, DVL1, DVL3, DYNC1I2, DYNLL1, DYNLRB1, DYNLRB2, ECE1, ECM1, EDAR, EDC4, EEIG1, EFCAB12, EFCC1, EFEMP2, EFHD2, EFNB1, EGF, EGFL7, EGR1, EGR2, EHD3, EHMT2, EIF2AK3, EIF2S2, EIF4EBP1, EIF4G3, EIF5, EIF5B, ELAC2, ELF2, ELK3, ELOB, ELOC, ELP1, ELP2, EMB, EMC6, EME1, EMP3, ENDOD1, ENO2, ENO3, ENTREP3, ENY2, EOMES, EPAS1, EPC1, EPC2, EPM2A, EPM2AIP1, EPOR, EPS8, EPSTI1, ERCC3, ERCC5, ERF, ERLIN1, ERLIN2, ERN1, ERO1B, ERP29, ERV3-1, ESAM, ESF1, ESYT1, ETAA1, ETFB, EVA1B, EVA1C, EVL, EWSR1, EXOC7, EXOC8, EXOSC2, F11R, F13A1, F2R, F5, FABP5, FAM110A, FAM117A, FAM133B, FAM156B, FAM162A, FAM193B, FAM20C, FAM43A, FAM89A, FANCC, FANCE, FANCG, FAR1, FASTK, FASTKD2, FASTKD4, FASTKD5, FAXDC2, FBLN5, FBXL18, FBXL6, FBXO21, FBXO38, FBXO42, FBXO7, FCER1A, FCER1G, FCGRT, FCHO1, FCHSD1, FCRL1, FCRL3, FCRL5, FDX2, FDXACB1, FDXR, FECH, FEM1C, FER1L5, FERMT3, FGD2, FGD3, FHIP2B, FHL3, FHOD1, FIG4, FIS1, FKBP1B, FKBP4, FKBP8, FKRP, FLT3, FLVCR2, FMNL1, FMNL3, FN3K, FNBP4, FNDC3A, FOS, FOSB, FOXM1, FRMD8, FRMPD3, FRYL, FSTL3, FTH1, FTL, FTSJ3, FUOM, FUT7, G6PC3, G6PD, GAB3, GABARAP, GABARAPL2, GABBR1, GADD45A, GAL, GAL3ST4, GALK1, GALNT1, GALNT12, GALT, GAPDH, GART, GAS2L1, GAS6, GATA1, GATA2, GATAD2B, GBA2, GBP3, GCC1, GCH1, GCN1, GCNT3, GDE1, GEN1, GET1, GET4, GFI1B, GFM2, GFOD2, GGA3, GGCX, GGT1, GGT7, GIGYF1, GIMAP7, GIN1, GLA, GLIPR2, GLMN, GLRX5, GLTP, GLUL, GMDS, GMFG, GMPR, GNA12, GNA15, GNAQ, GNAZ, GNG10, GNG11, GNG7, GNL3, GOLGA3, GORASP1, GP1BA, GP1BB, GP5, GP6, GP9, GPAM, GPC2, GPNMB, GPR137, GPR15, GPR160, GPR174, GPR180, GPRASP1, GPSM1, GPX1, GPX4, GRAP, GRAP2, GRIPAP1, GRN, GRTP1, GSN, GSTM4, GSTP1, GSTZ1, GTF2H5, GTF3C3, GTPBP3, GUCY1B1, GYPA, GZF1, H2AC20, H2AC6, H2AC8, H2AJ, H2BC11, H2BC12, HACD3, HACL1, HARS2, HAS3, HAUS3, HAUS5, HBA1, HBB, HBM, HBQ1, HCFC1, HCK, HCN3, HDAC10, HDAC11, HDAC6, HDAC7, HEATR1, HEATR3, HEATR5B, HEATR6, HEBP1, HELZ2, HEMGN, HERC6, HES4, HEXA, HEXD, HGD, HGS, HIP1R, HIPK1, HIPK2, HIPK3, HIVEP2, HK1, HLTF, HM13, HMGB2, HMOX1, HNRNPH1, HPCAL1, HSBP1, HSBP1L1, HSD17B1, HSD17B11, HSDL2, HSH2D, HSPBAP1, HSPH1, HTATIP2, HYAL3, ICAM2, ICAM4, ICE1, IDH1, IER5L, IFFO1, IFFO2, IFI27L2, IFI30, IFI44L, IFIH1, IFIT2, IFIT3, IFIT5, IFNGR1, IFRD1, IFT140, IFT25, IFT43, IFT74, IGF2BP2, IGF2BP3, IKBKB, IKBKE, IKBKG, IKZF3, IL10RB, IL11RA, IL16, IL18BP, IL1RN, IMPA2, INAFM2, ING3, ING5, INKA1, INPP5A, INPP5E, INPP5F, INPPL1, INSIG1, INTS1, INTS11, INTS3, INTS6L, INTS8, INVS, IPO8, IQCC, IQCN, IQSEC1, IRF1, IRF4, IRF7, IRGQ, ISCA1, ISG20L2, ISYNA1, ITFG2, ITGA10, ITGA2B, ITGAV, ITGB1, ITGB3, ITGB5, ITK, ITM2B, ITPR1, JAM3, JMJD7, JOSD2, JPT2, JRKL, JTB, JUN, JUNB, JUP, KANSL2, KAT2A, KAT6A, KAT7, KBTBD4, KBTBD8, KCNC3, KCND1, KCNH3, KCNK6, KCNN4, KCNQ1, KCTD13, KCTD20, KCTD5, KCTD7, KHDC4, KHK, KHNYN, KIAA0040, KIAA0319, KIF13B, KIF20A, KIF21B, KIF2A, KIF7, KIFBP, KIFC2, KISS1R, KLC2, KLC4, KLF6, KLF8, KLHDC2, KLHL12, KLHL14, KLHL17, KMT2B, KMT5A, KRI1, KSR1, KTI12, KYNU, L3MBTL2, LAMB2, LAMP1, LAMTOR2, LAMTOR4, LATS1, LAX1, LCAT, LCK, LCN2, LDB1, LDHA, LEF1, LENG8, LGALS12, LGALS3, LGMN, LHFPL2, LILRA1, LILRA2, LILRA3, LILRA5, LILRA6, LILRB1, LILRB3, LIMD1, LIME1, LIMK2, LIPA, LIPE, LMBR1L, LMNA, LMNTD2, LPAR6, LPCAT4, LPIN1, LPIN2, LPL, LRCH4, LRIG1, LRRC25, LRRC28, LRRC56, LRRC58, LRSAM1, LSG1, LSM10, LSM14B, LSM8, LSS, LST1, LTBP1, LTBP3, LTBP4, LTBR, LTF, LTN1, LUC7L, LY6D, LY6G5B, LY9, LYL1, LYN, LYRM4, LZTR1, MACO1, MAFK, MAG, MAGED2, MAK16, MAMDC4, MAML2, MAN1A2, MAN2A2, MAN2C1, MAP1S, MAP2K3, MAP3K1, MAP3K14, MAP3K20, MAPK13, MAPK7, MAPRE3, MAST3, MBD1, MBIP, MBNL1, MBNL3, MCM3AP, MCRIP1, MCTP2, MCUR1, MDC1, MDK, MEA1, MED12, MED20, MED21, MED23, MEF2B, MEGF8, MEN1, METAP2, METRNL, METTL3, METTL4, MFN1, MFSD2B, MGLL, MGST2, MGST3, MIB2, MICALL1, MICU1, MIDEAS, MIF, MIGA2, MIMS2, MINDY3, MINK1, MIPEP, MIS12, MKNK2, MKRN2, MLH3, MLKL, MLLT1, MLLT11, MLLT6, MMP24OS, MMP8, MMRN1, MMS22L, MN1, MNMIP1, MOB1B, MOB4, MPC1, MPIG6B, MPO, MPST, MPV17, MPZL1, MPZL3, MROH1, MROH6, MRPL12, MRPL23, MRPL34, MRPL41, MRPL47, MRPL50, MRPS14, MRPS23, MRPS27, MRPS31, MRPS34, MRRF, MRTFB, MS4A1, MS4A7, MSH2, MSI2, MSRB1, MSS51, MTA1, MTCH2, MTERF1, MTERF2, MTERF4, MTFMT, MTHFD2L, MTMR4, MTPN, MTR, MTRR, MTURN, MUS81, MX1, MXD3, MXRA7, MYADML2, MYBBP1A, MYEOV, MYL12A, MYL12B, MYL4, MYL6, MYL9, MYLIP, MYLK, MYO19, MYO1D, MYO9B, MYSM1, MYZAP, NAA16, NAA20, NAA25, NAB1, NABP1, NAP1L1, NAPEPLD, NAT10, NAT9, NAXD, NBN, NCAPD2, NCAPD3, NCAPG, NCAPH2, NCBP1, NCBP3, NCK1, NCK2, NCKAP1, NCOA3, NCOA4, NCOR1, NDC80, NDFIP2, NDRG2, NDRG3, NDST2, NDUFA1, NDUFA11, NDUFA13, NDUFA2, NDUFA3, NDUFA8, NDUFAF2, NDUFAF8, NDUFB1, NDUFB11, NDUFB3, NDUFB6, NDUFB7, NDUFB9, NDUFC2, NDUFS5, NDUFS6, NECTIN2, NEDD4, NEIL1, NEK8, NEK9, NELFA, NENF, NEURL4, NEXN, NFATC1, NFATC3, NFE2, NFIC, NFIX, NFKBIZ, NFX1, NFYA, NIBAN1, NIBAN2, NIBAN3, NIN, NINJ1, NIPAL3, NISCH, NKAP, NKD1, NKD2, NKRF, NKTR, NLRC5, NLRP1, NME1, NMNAT3, NOC3L, NOCT, NOL11, NOL4L, NOL6, NOLC1, NOP10, NOP2, NOP56, NOS3, NOSTRIN, NOTCH1, NOTUM, NPC2, NPRL2, NPRL3, NPTN, NQO2, NR1H3, NR2C1, NR3C1, NR4A2, NREP, NRGN, NRN1L, NSUN2, NSUN5, NT5C3A, NT5DC2, NT5M, NUBPL, NUCKS1, NUDT1, NUDT14, NUDT16, NUDT17, NUDT22, NUP107, NUP160, NUP188, NUPR1, NXF1, NXT2, OAS1, OAS2, OAS3, OAZ1, OAZ2, OCEL1, ODAD3, ODC1, OFD1, OGA, OGT, OLFM4, OLR1, ORAI2, ORC1, ORM1, ORMDL2, OSBPL10, OSBPL7, OSCAR, OSER1, OST4, OSTM1, OTOG, OTUD4, OTUD7B, OTULINL, P2RX1, P2RX5, P2RY12, P2RY2, P2RY8, PABPC1L, PACSIN1, PADI4, PAIP2, PALB2, PAM, PAN2, PANK1, PANK4, PANX1, PAQR5, PAQR6, PAQR7, PARD3, PARD6A, PARM1, PARP12, PARP14, PARP15, PARP6, PARP9, PARVB, PATJ, PAXBP1, PAXIP1, PBX3, PBXIP1, PCDH1, PCED1A, PCF11, PCGF3, PCID2, PCMTD2, PCNX3, PCOLCE, PCP2, PCYOX1, PDCD11, PDE7A, PDGFRB, PDIA5, PDLIM1, PDPK1, PDXDC1, PECAM1, PELI2, PER1, PEX1, PEX10, PEX6, PF4V1, PFAS, PGA4, PGAM1, PGAM2, PGAP3, PGBD1, PGD, PGGHG, PGLYRP1, PGM3, PGPEP1, PHF1, PHF12, PHF14, PHF3, PHF5A, PHF6, PHF8, PHKA1, PHKA2, PHLPP2, PHPT1, PHRF1, PHTF1, PIAS1, PIDD1, PIF1, PIGN, PIK3C2B, PIK3CA, PIK3CB, PIK3CD, PIK3IP1, PIK3R4, PIK3R5, PILRA, PILRB, PIN4, PIP4K2B, PIP4K2C, PIP4P1, PIP5K1C, PKM, PKN2, PLA2G15, PLA2G4B, PLA2G6, PLA2G7, PLAC8, PLAUR, PLBD1, PLBD2, PLCB2, PLCD4, PLCG1, PLCXD1, PLCXD2, PLD2, PLEK, PLEKHG1, PLEKHG2, PLEKHG3, PLEKHG5, PLEKHO1, PLGRKT, PLK2, PLK3, PLK4, PLOD1, PLVAP, PLXNB3, PMAIP1, PML, PMM1, PMS2, PMVK, PNKD, PNN, POC1B, POLI, POLR1B, POLR1C, POLR2D, POLR2L, POLR3E, POLRMT, POMT1, POU2F2, POU4F1, PPBP, PPDPF, PPFIBP1, PPIL2, PPIL3, PPIP5K1, PPM1A, PPM1E, PPM1K, PPP1R10, PPP1R12C, PPP1R16B, PPP1R37, PPP1R3F, PPP3CA, PPP6R2, PRDM1, PRDM15, PRDM2, PRDM8, PRDX1, PRDX2, PRDX5, PRDX6, PRKAR2B, PRKD2, PROS1, PROSER3, PRP4K, PRPF38A, PRPF39, PRPSAP1, PRR22, PRR29, PRRC2B, PRSS53, PRSS8, PRTFDC1, PRTN3, PRUNE1, PSAP, PSD4, PSENEN, PSMB3, PSMB5, PSMB6, PSMD1, PSMD9, PSPC1, PTAFR, PTAR1, PTCD3, PTCRA, PTGIR, PTGS1, PTGS2, PTK2, PTMS, PTP4A2, PTPN12, PTPN13, PTPN22, PTPN23, PTPN4, PTRH1, PTX3, PUS1, PWP2, PWWP3A, PXDC1, PYCARD, PYHIN1, PYROXD2, QRICH1, QSER1, QSOX2, R3HDM4, RAB11A, RAB11FIP4, RAB12, RAB13, RAB15, RAB27B, RAB31, RAB32, RAB33B, RAB44, RAB6B, RABAC1, RABEP2, RABEPK, RABGGTA, RAC1, RAD18, RAD9A, RALGAPA2, RALGPS1, RAMP1, RAMP2, RANBP3, RANGAP1, RAP1A, RAP1B, RAP1GAP2, RAP2A, RAP2B, RAPGEF2, RASA1, RASA2, RASGRP1, RASSF1, RAVER2, RBAK, RBBP8, RBFA, RBL2, RBM10, RBM23, RBM38, RBM43, RBM45, RBM5, RBMX2, RBPMS2, RBSN, RBX1, RCAN1, RCAN3, RCBTB2, RCOR3, RDH12, RDH5, REC8, RECQL, RECQL4, RECQL5, RELL2, RENBP, RESF1, RETN, RETREG1, RETREG3, REV1, REXO1, REXO4, RFC1, RFC4, RFWD3, RFX1, RFX5, RFXAP, RGCC, RGS1, RGS10, RGS14, RGS18, RGS9, RHAG, RHEB, RHOG, RHOQ, RHOT2, RIC8A, RICTOR, RILPL2, RINT1, RIOK3, RIT1, RNASE3, RNASE4, RNASE6, RNASEH2A, RNASEK, RNF10, RNF11, RNF130, RNF14, RNF149, RNF212B, RNF215, RNF44, RNF6, RNF7, RNPC3, RO60, ROMO1, RPA1, RPAP1, RPAP2, RPH3AL, RPRD1A, RPS6KA2, RPS6KB1, RRAS, RRM2, RRP1B, RSKR, RSPH6A, RSPRY1, RSRP1, RSU1, RTEL1, RTL8C, RTN2, RUFY3, RXFP4, RXRB, S100A10, S100A11, S100A2, S100A4, S100A6, S100A8, S100A9, S100P, SAC3D1, SACM1L, SAG, SAMD9L, SAP25, SASS6, SAT1, SATB1, SAV1, SAXO6, SBDS, SBF1, SBK1, SCAF4, SCAND1, SCARF1, SCN2A, SCX, SCYL2, SDCBP, SDF2, SEC11A, SEC14L1, SEC23A, SEC31B, SEC61A2, SEC62, SEL1L3, SELENBP1, SELENOK, SELENOM, SELENON, SELENOS, SELP, SEM1, SEMA4B, SEMA4D, SEMA4F, SEPTIN1, SERF2, SERGEF, SERINC3, SERPINA1, SERPINB1, SERPINB8, SERPINE1, SERTAD1, SETD1B, SETD2, SETDB2, SF3B1, SF3B6, SFPQ, SFSWAP, SFT2D1, SGSM2, SGSM3, SGTB, SH2B1, SH2D3C, SH3BGRL, SH3BGRL3, SHB, SHC2, SHMT1, SHQ1, SHROOM3, SIAE, SIGLEC6, SIK1, SIL1, SIMC1, SIN3B, SINHCAF, SIRAL2, SIVA1, SIX5, SKAP2, SKIC2, SLA2, SLAMF1, SLAMF6, SLAMF9, SLC12A4, SLC12A6, SLC15A2, SLC17A5, SLC18A2, SLC19A1, SLC19A2, SLC22A15, SLC25A22, SLC25A23, SLC25A25, SLC25A27, SLC25A28, SLC25A34, SLC25A37, SLC25A39, SLC25A42, SLC25A45, SLC26A2, SLC27A1, SLC27A2, SLC29A2, SLC2A11, SLC33A1, SLC35E3, SLC37A4, SLC38A12, SLC38A6, SLC39A1, SLC39A3, SLC39A8, SLC40A1, SLC43A3, SLC4A1, SLC5A3, SLC66A1, SLC6A4, SLC6A6, SLC7A7, SLCO4C1, SLFN11, SLFN12L, SLX4, SMAD7, SMAP1, SMARCC2, SMCHD1, SMG5, SMIM1, SMIM10, SMIM2, SMIM26, SMIM3, SMIM7, SMOX, SNAP23, SNAPC4, SNCA, SNF8, SNRNP70, SNRPA1, SNRPG, SNX18, SOD2, SORT1, SOS1, SP140L, SPAG5, SPATA13, SPATC1, SPCS1, SPDL1, SPG11, SPI1, SPICE1, SPIN3, SPIN4, SPOUT1, SPPL2B, SPRY2, SPSB3, SPTBN1, SPTBN5, SPTSSA, SPTY2D1, SQOR, SRA1, SRC, SRCAP, SRGN, SRRM2, SRSF10, SRSF6, SRSF7, SRSF8, SRXN1, ST6GAL1, ST6GALNAC4, ST7L, STAB1, STAC3, STAM, STAT1, STAT2, STAU2, STIM2, STIP1, STK11IP, STK35, STMN3, STRADB, STRC, STRIP1, STX11, STX17, STX1A, STX8, STXBP3, SUGP2, SUMF2, SUPT20H, SUPV3L1, SYN1, SYNE3, SYNGR2, SYNGR4, SYNRG, SYTL1, SZT2, TAB1, TADA1, TAF10, TAF1C, TAF1L, TAF4, TAF4B, TAF6, TAGAP, TAGLN2, TALDO1, TANC1, TAOK2, TAOK3, TARBP2, TARDBP, TAX1BP3, TBC1D10C, TBC1D17, TBC1D23, TBC1D2B, TBC1D31, TBC1D9, TBCCD1, TBCE, TBCEL, TBKBP1, TBX21, TBXAS1, TC2N, TCAF2, TCAP, TCERG1, TCF3, TCF7, TCF7L2, TCHP, TDRP, TEC, TEKT2, TELO2, TENT4A, TEP1, TEPSIN, TESC, TESK1, TESPA1, TFDP2, TGFB1I1, THBS1, THOC1, THRA, THRAP3, TIA1, TIGAR, TIMM8B, TIMP1, TIMP2, TIPARP, TJAP1, TLE2, TLN1, TLR9, TM2D3, TM6SF1, TMA7, TMC6, TMCC2, TMED1, TMEM106C, TMEM120B, TMEM128, TMEM140, TMEM158, TMEM160, TMEM175, TMEM181, TMEM185A, TMEM205, TMEM208, TMEM213, TMEM234, TMEM245, TMEM255A, TMEM259, TMEM260, TMEM273, TMEM40, TMEM42, TMEM50A, TMEM59, TMEM63A, TMEM64, TMEM67, TMEM70, TMEM71, TMEM9B, TMF1, TMOD1, TMSB10, TMSB4X, TMT1A, TMTC3, TNF, TNFAIP3, TNFRSF13C, TNFRSF18, TNFRSF1A, TNFRSF1B, TNFRSF25, TNFRSF4, TNFSF13, TNK1, TNK2, TNKS2, TNPO2, TNRC6A, TOB1, TOE1, TOMM5, TOMM6, TONSL, TOP1, TOP3B, TP53, TP53I13, TPGS1, TPI1, TPK1, TPM1, TPM2, TPP1, TPPP3, TPR, TPT1, TRAF1, TRAF2, TRAF4, TRAF5, TRAK2, TRANK1, TRAPPC1, TRAPPC2, TRAPPC4, TRAPPC5, TRAPPC8, TREML1, TREX1, TREX2, TRIB2, TRIM14, TRIM21, TRIM22, TRIM38, TRIM41, TRIM45, TRIM52, TRIM58, TRIM7, TRIP10, TRIP11, TRIP13, TRIP6, TRMT13, TRMT1L, TRMT2A, TRMU, TRPC1, TRPT1, TRUB1, TSC1, TSEN2, TSEN54, TSNARE1, TSPAN2, TSPAN32, TSPAN33, TSPAN4, TSPAN9, TSPO, TSPYL2, TST, TTC1, TTC14, TTC19, TTC24, TTC31, TTC32, TTC7B, TTF1, TTI1, TTLL3, TTLL4, TTYH3, TUBA1B, TUBA4A, TUBA8, TUBB1, TUBB2B, TUBB4A, TUBE1, TUBGCP6, TUT1, TUT4, TWF1, TWNK, TXK, TXN, TXNDC16, TXNRD2, TYK2, TYROBP, TYW3, TZMP1, UBASH3A, UBASH3B, UBB, UBE2B, UBE2E3, UBL5, UBR5, UBTD1, UBXN6, UCKL1, ULK1, UNK, UNKL, UPF1, UQCC3, UQCR11, UQCRH, UQCRQ, USF1, USP11, USP27X, USP37, USP49, USPL1, UTP23, UTP6, VAC14, VAMP2, VAMP5, VASH1, VAT1, VDR, VIM, VIPR1, VMO1, VPS13A, VPS16, VPS50, VPS52, VPS9D1, VSIG2, VWA3A, VWF, WASF3, WASHC4, WBP1, WBP2, WBP4, WDFY2, WDR19, WDR20, WDR24, WDR3, WDR37, WDR47, WDR55, WDR59, WDR83OS, WHRN, WIPI1, XAF1, XPC, XPO1, XPO5, XRN2, YDJC, YEATS2, YIF1B, YIPF3, YPEL2, YTHDC2, YTHDF1, YWHAE, ZBED8, ZBP1, ZBTB1, ZBTB33, ZBTB37, ZBTB39, ZBTB40, ZC3H11A, ZC3H12D, ZC3H18, ZC3H3, ZC3H4, ZC3H6, ZC3H7B, ZC3H8, ZC3HAV1, ZCCHC17, ZCCHC18, ZCCHC2, ZCCHC4, ZCRB1, ZDHHC21, ZDHHC8, ZFP36L2, ZFP41, ZFP64, ZFP90, ZFX, ZFYVE16, ZFYVE27, ZHX2, ZKSCAN4, ZMAT2, ZMAT3, ZMAT5, ZMYM5, ZMYM6, ZMYND8, ZNF107, ZNF114, ZNF121, ZNF135, ZNF16, ZNF169, ZNF177, ZNF195, ZNF212, ZNF224, ZNF225, ZNF234, ZNF236, ZNF256, ZNF26, ZNF274, ZNF276, ZNF280C, ZNF280D, ZNF286A, ZNF322, ZNF326, ZNF331, ZNF335, ZNF337, ZNF34, ZNF343, ZNF347, ZNF354C, ZNF37A, ZNF394, ZNF395, ZNF428, ZNF436, ZNF445, ZNF449, ZNF512B, ZNF513, ZNF524, ZNF544, ZNF589, ZNF593, ZNF597, ZNF598, ZNF627, ZNF639, ZNF655, ZNF674, ZNF688, ZNF692, ZNF696, ZNF710, ZNF75D, ZNF79, ZNF8, ZNF831, ZNF837, ZNF839, ZNHIT1, ZRANB2, ZRANB3, ZSCAN2, ZSWIM8, ZW10, ZYX

Column: 41467_2024_45555_MOESM18_ESM.xlsx-Figure_5b-Unnamed_1
Genes (193): ADAMTS13, ADAMTS7, ADAT2, AFG2A, AGRN, AHSP, AJM1, ALAS2, AMPD3, ANGPTL6, ANKDD1B, ANKRD24, APBB3, ARL6, ARMCX1, ARSG, ATAT1, AZI2, BICDL2, BNIP3L, BPI, C2CD2, CA1, CAMKMT, CAPN12, CARMIL3, CBY1, CCDC154, CELF6, CEP152, CEP97, CFAP119, CFI, CHAD, CHFR, CHI3L1, CLCN2, CLCN4, COL9A2, COMMD3, CORO6, CPAP, CRISP3, CTSG, CYSLTR2, DBT, DEFA1B, EDAR, EEF1AKMT3, EFCAB12, EGR3, EPSTI1, EVA1C, EXOC7, FAR1, FBXO30, FOSB, FSTL3, GAL3ST4, GDPD3, GFI1B, GPAM, GPC2, GPR180, GPX1, HAS3, HBA1, HBB, HBG2, HBM, HBQ1, HCN3, HELB, IFT74, IGF1R, IQCN, ITGA10, ITLN1, IZUMO4, KCTD7, KIAA1328, KIF7, KLHDC1, LGALS12, LMNTD2, LTF, MAP10, MAP3K6, METTL4, MMP8, MMRN1, MMS22L, MPO, MRM1, MROH6, MSS51, MTERF2, MYL4, NAPEPLD, NEDD4, NEURL4, NEXN, NFATC3, NKD2, NKX3-1, NNAT, NOS3, NR2C2, NUDT17, OLFM4, ORM1, PACS2, PADI4, PANK1, PAQR5, PATJ, PEX2, PFN4, PGA4, PGBD1, PGLYRP1, PHKA1, PIF1, PLCD4, PLCXD2, POU4F1, PROSER3, PRR22, PRSS53, PTPN13, RAB15, RAD18, RAVER2, REC8, RFXAP, RPH3AL, RSKR, SCN2A, SCRN3, SCX, SEC31B, SEPSECS, SFXN5, SLC25A27, SLC25A34, SLC33A1, SLC35A2, SLC35B3, SLC4A1, SLFN11, SMAD1, SNCA, SNX11, SPAG5, SPATC1, SPDL1, SPIN4, STRADB, STRC, SYNGR3, TAF1L, TANC1, TCAF2, TEPSIN, TPM2, TRIM58, TRMT5, TRPC1, TTC21A, TTC24, TTLL3, UBQLNL, USP49, VWA3A, ZC3H10, ZC3H8, ZCCHC18, ZDHHC1, ZDHHC21, ZKSCAN4, ZNF135, ZNF169, ZNF195, ZNF20, ZNF251, ZNF260, ZNF347, ZNF418, ZNF436, ZNF449, ZNF597, ZNF627, ZRANB3

Column: 41467_2024_45555_MOESM18_ESM.xlsx-Figure_5c-Unnamed_1
Genes (34): ATP11A, BMAL2, CAPN9, CARD6, CASP8AP2, CCDC149, CCNJL, CDKN3, CFH, DHX57, EAF2, EPN3, FARSB, GNLY, HLCS, ITGAE, JCHAIN, LCLAT1, MASP1, OSBPL10, PEX2, PKMYT1, SDC3, SH3RF2, SLC2A8, SLC9A2, TAF5, TLN1, TMCC3, TMEM185B, TRDMT1, TXNDC16, UBN2, ZNF551

Column: 41467_2024_45555_MOESM18_ESM.xlsx-Figure_6b-Unnamed_1; 41467_2024_45555_MOESM18_ESM.xlsx-Figure_6b-Unnamed_7
Genes (11): CD19, CD3D, CD3E, CD3G, CD68, CD79A, KLRB1, MS4A1, NCAM1, NKG7, PAX5

Column: 41467_2024_45555_MOESM18_ESM.xlsx-Figure_6c-Unnamed_1
Genes (7): CD19, CD3D, CD3E, CD3G, CD4, CD8A, CD8B

Column: 41467_2024_45555_MOESM18_ESM.xlsx-Figure_6c-Unnamed_7
Genes (6): CD19, CD3D, CD3E, CD3G, CD4, CD8A

Column: 41467_2024_45555_MOESM18_ESM.xlsx-Figure_6d-Unnamed_1
Genes (25): B2M, BACH2, CAMK1D, CCNL1, CD69, CYTIP, EGR1, ETS1, FOS, FOSB, GRAP, GRAP2, HSP90AA1, IFRD1, INPP4A, JUN, MAML3, OGT, PABPC1, RASGRF2, RPL13, SATB1, SRGN, STK17B, TCF7

Column: 41467_2024_45555_MOESM18_ESM.xlsx-Figure_6f-Unnamed_1
Genes (25): B2M, BACH2, CCNL1, CD69, CYTIP, EGR1, ETS1, FOS, FOSB, HPCAL1, HSP90AA1, IFRD1, JUN, MAML3, MYLIP, PABPC1, PDK1, PRKAG2, RASGRF2, RPL13, SATB1, SRGN, STAT1, STK17B, TCF7

Column: 41467_2024_45555_MOESM18_ESM.xlsx-Figure_6g-Unnamed_1
Genes (34): AOPEP, BACH2, CCNL1, CD69, EGR1, FARS2, FHIT, FOS, FOSB, GRAP2, HSP90AA1, IMMP2L, JUN, KCNQ5, LEF1, MAML2, MAML3, MYLIP, OXR1, PABPC1, PDE3B, SATB1, SCFD2, SFMBT2, SLC2A3, STK17B, SUCLG2, TCF7, THEMIS, TRA2B, TRAF3IP3, WDR7, ZCCHC7, ZFP36
